Paper: PMC9214069
Source: Rummagene, which extracts columns of genes from supplementary tables. Genes are given as human symbols even where the study used another organism, and not in the table's order.

Column: mmc6.xlsx-TableS5-EMT-RPE
Caption: However, these populations were no longer present in culture at D60 (Figures 6A–6C and **Table S5**)  Table S5. Gene enrichment during late hESC-RPE differentiation (D38, D45, D60) by cell type, related to Figure 6
Genes (48): ST6GALNAC5 COL3A1 ARSJ TNMD TAGLN GLIPR1 ITGA1 POSTN EDN1 FOXC1 INHBA NTM DPYSL3 ANGPT1 TNC CNN1 ACTG2 C5orf46 FABP4 TM4SF1 CXCL10 ANKRD1 CREB5 TGM2 CDH11 ALPK2 MGP CLDN1 ANGPTL7 RASGRF1 COL1A1 PCDH19 PHLDA2 NT5E IL32 HBEGF PAPPA ARHGDIB FOXC2 OGN TNFRSF9 LYPD6B LGALS1 PLAT ADGRG6 CPA4 SERPINE1 ACTA2

Column: mmc6.xlsx-TableS5-RetProg
Genes (46): COL9A1 PAPLN SLITRK2 MECOM RAX PLPPR1 CDON OLFM3 SYNPR SORCS1 CLRN1 ACKR3 FOXI3 DOC2B SHISA2 MAP2 ATP1A2 SYT9 DES PDGFRA ZIC2 MYOCD ZIC1 CP OPTC PRSS35 CYP1B1 CHSY3 PLXNC1 NRCAM SFRP2 CPAMD8 CRB1 MAL ZIC5 BHLHE22 VSX2 HMX1 FABP7 HES5 LYPD1 FGF19 HLF SIX6 HTR2C UNC5C

Column: mmc6.xlsx-TableS5-EarlyRPE
Genes (48): BNC1 NPW LYPD1 OTOGL FBXO32 SPANXB1 DGKB LRRN3 SSX1 CRYBB3 MGARP SLITRK6 CLMP GRIN2A ADAMTS16 MLIP PTHLH SYT10 TMPRSS15 KLHL14 BFSP2 CRABP1 CXXC4 DACH1 NPR3 PTCHD4 TMEFF2 UNC13C CFH EPHA7 LIX1 RUNX1T1 COL12A1 CRYGS PCDH9 HMX1 CA9 MMRN1 ROBO2 CRYBB2 MEIS3 SYT1 CTNNA3 DCC DCN HAND2 NR2F1 PLEKHN1

Column: mmc6.xlsx-TableS5-MidRPE
Genes (50): H1-5 KIF20A KIF2C PTGER4 MCM10 KIF11 CEP55 CLSPN FGF18 BUB1 SAMD11 CENPU PCLAF SPC25 H3C2 NCAPG FANCI MKI67 NDC80 CDC20 PRR11 TPX2 H3C8 ATAD2 DLGAP5 FOXM1 BUB1B BIRC5 RRM2 CAV1 KIF4A CENPM KIF23 MND1 GTSE1 KIF14 PBK CCNB2 PRC1 SGO1 NUSAP1 NCAPH DEPDC1 KNL1 MYBL2 UHRF1 CENPE CENPF NMU TOP2A

Column: mmc6.xlsx-TableS5-LateRPE
Genes (46): DLEU7 CDH19 GEM RDH5 PCP4L1 ADAMTSL3 ADTRP GNB3 WFDC1 BEST1 ERMN OC90 CSF1R GNA14 PRSS33 BCO1 SLC6A13 ASCL1 SMOC2 SULF1 PRLR PRAP1 SLC26A7 SHANK2 ATP2B2 TMEM91 HMGCS2 CD44 SLC22A8 PCP4 UBAP1L SLC39A12 RGR ADAD2 TTLL4 PARM1 RPE65 NPFFR1 NUPR1 DUSP4 CRX OPCML FGF7 TTR HMOX1 ADRA2C

Column: mmc6.xlsx-TableS5-MesCh
Genes (49): CST6 NECTIN4 LY6K HAND1 VTCN1 VGLL1 PTGES SLCO2A1 MYL7 NPPB MMP9 PAPPA2 CLDN4 MMP2 NPY PLSCR5 SLN ARHGDIB ERP27 AFAP1L2 MSX2 SFN P2RY6 ITGB6 HAPLN1 SCGB3A2 GRHL2 LUM CRH WNT6 IGFBP3 COL6A3 PRR15 EDNRB TINAGL1 CLIC3 GABRP HEY1 KLK6 TCIM CLDN6 NDNF TACSTD2 GATA3 TAC3 RGS16 RAB25 PKP3 HSD3B1

Column: mmc6.xlsx-TableS5-Pluri
Genes (44): KCNN2 TFAP2C SOX21 FEZF1 ZSCAN10 POU5F1 USP44 DNMT3B GPC4 SYT6 PLP1 UTF1 ANXA9 FOXH1 CFAP95 TRIM71 MATK LIN28A SALL4 GPC3 KLKB1 PPP1R17 SOX2 CLDN6 IDO1 APELA CYP2S1 SLC7A3 L1TD1 SCG3 DPPA4 RHBDL3 TUNAR CNTNAP2 GAL FOXD3 FOXA3 CYP26A1 WFIKKN1 NTS VRTN ALPL NR6A1 SCGB3A2

Column: mmc6.xlsx-TableS5-SmMus
Genes (48): FNDC5 KREMEN2 NEFM KLHL41 CDH15 MYL1 HJV ACTA1 MEF2C STAC3 SYNPO2L CKM FITM1 TTN COL25A1 TNNC2 MYMX COX6A2 UNC45B MRLN TNNT3 APOBEC2 ARPP21 ATP2A1 MYOD1 C1orf105 TNNT1 ACTN2 ABLIM3 RXRG SRL MYL11 SOHLH2 MYH8 TNNI2 MYBPH MYOZ2 HRC MYH3 CHRNA1 MYMK SHD GJD2 MYOG DES IL17B NES SMPX

Column: mmc6.xlsx-TableS5-CrNeCr
Genes (47): TGM2 SH3RF3 CREB5 PRSS3 PCDH10 FOXC2 ARHGDIB ANO4 ANKRD1 ARSJ COL1A1 BGN ADGRG6 ETV4 CDH11 NT5E COL3A1 KCNMB1 NTM PLAT PHLDA2 RGS4 BDNF TNFRSF12A KLF2 TNC TM4SF1 DPYSL3 LUM EDN1 FOXC1 DCN GLIPR1 ANGPTL7 C5orf46 CDKN2B CNN1 ITGA1 ACTG2 SPP1 TNFRSF11B TINAGL1 PTPRR HBEGF FABP4 IL32 PAPPA

Column: mmc7.xlsx-HumanAdultEye_TopEnrichedGenes-Rod_Bipolar-ON
Caption: large-eyed animal model with an assessed high degree of transcriptional similarity (Figure S7 and **Table S6**)  Table S6. Gene enrichment scores for adult human and rabbit eyes by cell type, related to Figure S7
Genes (26): NIF3L1 PCSK1 APOBEC2 GNG13 CCNO GRM6 PCP2 SLITRK1 PRDM8 AMIGO2 SYNDIG1L ADRB1 AANAT KALRN CXCL14 B4GALT6 VSTM2B CA8 DUSP4 RPH3A ST6GALNAC5 TRNP1 ISL1 CALY TMEM196 CCDC136

Column: mmc7.xlsx-HumanAdultEye_TopEnrichedGenes-Amacrine_Ganglion
Genes (30): NRXN1 PRKCB MYT1L CEND1 ROBO2 STMN2 SCG2 RTN1 UCHL1 C1QL1 GNG3 NEFL VGF TTC9B SNCG CELF4 CALB2 LY6H PVALB CNTNAP2 PCP4 GAP43 MAP1A NEFH VSNL1 TFAP2B SST ATP1B1 TAGLN3 NRN1

Column: mmc7.xlsx-HumanAdultEye_TopEnrichedGenes-Fibroblast
Genes (30): SFRP4 LTBP2 RBP4 OMD EGFL6 DCN EDN3 PLAC9 IGFBP6 ECRG4 TGM2 C1S MGP SYNPO2 CCL26 RARRES1 COL3A1 FOXC1 PITX2 PITX1 SCARA5 SMOC2 FBLN1 APOD OGN PI16 ALKAL2 COL1A1 FBLN5 ENPP1

Column: mmc7.xlsx-HumanAdultEye_TopEnrichedGenes-Mueller_Glia
Genes (28): TF MT1F SPOCK1 RAX FRZB WIF1 TRDN DKK3 DAPL1 SLITRK2 GABRG3 SOX2 STAC2 SOX8 RGR FXYD3 LIX1 PRSS35 LHX2 HKDC1 USH1C SLC1A3 RLBP1 COL9A2 NPVF FABP7 AQP4 RDH10

Column: mmc7.xlsx-HumanAdultEye_TopEnrichedGenes-Rod_Photoreceptors_MALAT1-lo
Genes (28): IMPG1 RS1 TFPI2 ATP1A3 NELL2 GNGT1 GUCA1A GNAT1 ANKRD33B PRPH2 SPINK4 GLB1L2 ADCY1 REEP6 IMPG2 RCVRN ABCA4 ELOVL4 PDE6G CLUL1 SAG RBP3 ROM1 NT5E RHO RDH12 NRL CNGA1

Column: mmc7.xlsx-HumanAdultEye_TopEnrichedGenes-Melanocytes
Genes (29): MLPH TRIM63 GAPDHS CRTAC1 TYR HSPA2 GPNMB HACD1 PMEL EDNRB DCT HPDL CITED1 RAB38 TSPAN10 SNAI2 TYRP1 QPCT LGI3 GMPR BCAN MITF PAX3 HPGD ROPN1B MLANA CDH1 GPR143 CDK2

Column: mmc7.xlsx-HumanAdultEye_TopEnrichedGenes-Cone_Photoreceptors
Genes (26): PEX5L TLCD3B ARR3 GUCA1A P3H3 COTL1 NME1 PDE6H OPN1LW MAP6 DHRS11 GUCA1B CALB1 GNAT2 GUK1 GUCA1C SLC24A2 TAFA3 KCNB2 GNB3 RABL3 PRXL2A MYL4 H2AC25 SERPINF1 UQCRH

Column: mmc7.xlsx-HumanAdultEye_TopEnrichedGenes-Immune
Genes (30): FOLR2 HLA-DQA1 C1QC CSF1R LYVE1 HLA-DRB5 FCGR3A TYROBP HLA-DRA C1QA HLA-DMA HLA-DPB1 HLA-DQB1 RNASE1 CD14 AIF1 CD163 GPR183 MS4A4A CD74 RGS1 F13A1 C1QB STAB1 MRC1 SLCO2B1 HLA-DMB HLA-DPA1 HLA-DRB1 GPR34

Column: mmc7.xlsx-HumanAdultEye_TopEnrichedGenes-Rod_Photoreceptors_MALAT1-hi
Genes (28): MYO9A NTM CEP112 SRRM3 USH2A MAK SPTBN5 KCNJ14 EYS DMD PPEF2 COL25A1 ANKRD33 MPP4 NR2E3 CASZ1 CNGB1 LRRIQ1 IGSF9 MOK RPGRIP1 LENG8 PPM1N RGS9 ZMYND19 PCDH15 INTU NEUROD1

Column: mmc7.xlsx-HumanAdultEye_TopEnrichedGenes-Choroid
Genes (30): CDH5 SOX17 CAVIN2 GZMA TPSAB1 CDA PECAM1 RGCC SOX18 GIMAP7 CCL5 ICAM2 S100A12 CST7 NKG7 IFI27 IL7R ADGRF5 S100A9 SRARP ROBO4 VWF CYYR1 S100A8 KLRB1 CD52 CLEC14A PTPRB CLDN5 ABCG2

Column: mmc7.xlsx-HumanAdultEye_TopEnrichedGenes-Cone_Bipolar-ON
Genes (29): KCNG4 KCNH7 IRX6 VSTM2A CELF3 SCN1A ADGRB3 EPHA7 ZNF804B NEUROD4 SLC24A4 KCNB2 FAM135B CA10 TAGLN3 RELN BCAT1 CAMK4 GABRA1 GABRR2 SAMSN1 CACNA1G CPNE6 SLC24A2 CABP2 GABRG2 ERBB4 TMEM215 PCP4L1

Column: mmc7.xlsx-HumanAdultEye_TopEnrichedGenes-Pericyte-Smooth_Muscle
Genes (29): MYH11 TINAGL1 COL14A1 SLC38A11 COX4I2 CCL19 INPP4B WTIP ACTA2 PTH1R TCF15 NOTCH3 TAGLN RERGL WNT6 FAM162B RGS5 HIGD1B CDH6 ITGA7 REM1 MYL9 GJA4 FHL5 BGN TESC FOXS1 STEAP4 TPM2

Column: mmc7.xlsx-HumanAdultEye_TopEnrichedGenes-Cone_Bipolar-OFF
Genes (29): C3orf70 WFDC1 CCDC141 TAFA4 TTN THSD7A BHLHE22 PRKCB DPP10 FEZF2 HHIP SLITRK6 JPH4 SH2D2A SERTM1 GSG1 PTPRO GRIK1 KCNK3 REPS2 KIRREL2 SSTR2 CAMK4 BCAT1 SCG2 GABBR2 TACR3 CACNA1A TMEM215

Column: mmc7.xlsx-HumanAdultEye_TopEnrichedGenes-Retinal_Pigment_Epithelium
Genes (29): MFSD2A BCAN LGALS9 SLC16A8 SERPINF1 KCTD10 ABI3 DUSP4 SOSTDC1 TTR ALDH1A3 ZNHIT2 FHIT SFRP1 CST3 SLC39A12 KCNK3 RBM47 GAP43 RBPMS2 BMP7 RPE65 MALSU1 SFRP5 LRP8 AK2 CPVL SEMA3B PLD5

Column: mmc7.xlsx-RabbitEye_TopEnrichedGenes-Fibroblast
Genes (27): RSPO3 EPYC SVEP1 ANXA8 ADAMTSL3 MEDAG FBLN1 GPRC5A KAZALD1 RASSF2 BGN CYP4B1 COL8A1 COL12A1 LRIG3 POSTN ITGBL1 SLC5A6 BOC MFAP5 MKX EDN3 SEMA3C DCN OMD OGN SLC47A1

Column: mmc7.xlsx-RabbitEye_TopEnrichedGenes-Rod_Photoreceptors
Genes (25): RHO BICDL1 ROM1 RS1 GNGT1 RSPH14 IMPG2 RCVRN ABCA4 AQP3 PRPH2 CLUL1 SAMD7 BBS9 CNGA1 MLF1 PDE6A MAK PDC RPGRIP1 RGS9 RP1 SAG TULP1 IMPG1

Column: mmc7.xlsx-RabbitEye_TopEnrichedGenes-Choroid
Genes (25): SELP ADGRG6 PLVAP ADGRL4 CD300LG MMRN2 IHH ICAM2 KANK3 VWF PTPRB TM4SF18 ADGRF5 TEK AMDHD1 PKHD1L1 DEPP1 CD93 NOSTRIN ERG PLA2G2D F8 CYYR1 ROBO4 RASIP1

Column: mmc7.xlsx-RabbitEye_TopEnrichedGenes-Cone_Bipolar-ON
Genes (25): PJVK CD6 ADARB2 PRR16 SCGN SLC60A1 GRM6 NDNF GUCY1A1 PLEKHD1 NXPH2 PTPRR GABRA1 ASIC1 SLC8A1 CLSTN3 DIPK1A PTPRO SAMSN1 NEUROD4 VSTM2B PCDH19 UNC13C SCG2 MGAT4C

Column: mmc7.xlsx-RabbitEye_TopEnrichedGenes-Immune
Genes (21): S100A8 ALOX5AP IL1R2 ITGB2 TYROBP HCST CSF1R SFTPD IL10RA PTPRC C1QB MRC1 RNASE6 C1QA C1QC CCL14 CORO1A CD74 LCP1 AIF1 HLA-DRA

Column: mmc7.xlsx-RabbitEye_TopEnrichedGenes-Amacrine_Ganglion
Genes (19): TMEM163 SYNPR GPR12 CPNE5 GABRA2 TFAP2A PRDM13 KCNC1 GAD2 GAD1 BARHL2 GPR158 MAPK10 NDST4 TFAP2B STMN2 IGLON5 CALY SPINK5

Column: mmc7.xlsx-RabbitEye_TopEnrichedGenes-Smooth_Muscle
Genes (25): HIGD1B ABCA6 ACTA2 GLYAT ABCC9 TCF21 ARHGAP42 STEAP4 C1R SULT1C2 NRP1 INMT COCH HSD11B1 LMOD1 RASL12 SERPINE2 FST MYH11 PCOLCE C1QTNF7 CDH6 CCL2 TFPI SELENBP1

Column: mmc7.xlsx-RabbitEye_TopEnrichedGenes-Mueller_Glia
Genes (19): AQP2 CHL1 CRYGS CRYBB3 ART3 MLC1 NPVF A2M SFRP2 LHX2 CLU SLC15A2 G6PC2 MINAR2 NTPCR AQP11 PSAT1 COL9A1 ACVR1C

Column: mmc7.xlsx-RabbitEye_TopEnrichedGenes-Rod_Bipolar-ON
Genes (23): KITLG KRTCAP3 TMEM196 WSCD2 PRDM5 TRPM1 DDIT4L JAKMIP2 ISL1 CTXN2 GPR179 CABP5 POU5F1 CCDC136 KCNH2 LRRTM4 PRKCA FANCM KCNMB4 GRM6 PCP2 SLCO5A1 KCNN2

Column: mmc7.xlsx-RabbitEye_TopEnrichedGenes-Cone_Bipolar-OFF
Genes (28): LRRC38 LGR5 GABRR3 PJVK CNTNAP5 PLCL1 RIT2 SCGN GABRA6 UNC13C TPBGL FEZF2 SOX6 MCM3 DOCK10 PCDH9 CDH8 GSG1 CACNA2D1 SLITRK6 TIMELESS KIT FSTL5 HS3ST2 NRGN KRT16 GRIK1 TAFA4

Column: mmc7.xlsx-RabbitEye_TopEnrichedGenes-Cone_Photoreceptors
Genes (25): ARR3 RS1 GNAT2 GRK7 OPN1SW DGAT2L6 SAMD7 OPN1MW RXRG KCNB2 FABP7 PDE7A PADI2 PDE6C C14orf39 CNGB3 LRFN2 SERGEF ISL2 MMP9 GNGT2 MPP4 CNDP1 PDE6H AANAT

Column: mmc7.xlsx-RabbitEye_TopEnrichedGenes-Melanocytes
Genes (21): CIDEA MITF SLC24A5 SLC38A8 PMEL SPARCL1 RAB27A TYR MLANA TYRP1 FAM162B DCT LGALS3 CHDH KCNJ13 MLPH CITED1 OCA2 PAX3 GJB1 GPNMB

Column: mmc7.xlsx-RabbitEye_TopEnrichedGenes-Retinal_Pigment_Epithelium
Genes (24): RRH RDH5 GLS2 SLC26A7 STRA6 TNFSF13B LRAT SLC22A6 CLDN19 SPNS3 TTR SLC7A10 GSX2 RPE65 SLC39A12 GJA1 RLBP1 ERMN ACSL5 SLC4A5 CLDN10 RFX8 CRYBB1 BMP6

Column: mmc4.xlsx-CS12_Enriched_Genes-ANR
Caption: than in RPE-focused progenitors detected in vitro (Figure S3E, cf. Figures 2E and S2A; **Table S3**)  Table S3. Gene enrichment for embryonic eyes at Carnegie stages 12, 13, 14, 15, and 20 by cell type and time point, related to Figure 3
Genes (17): SIX1 ESRP1 VAMP8 IGSF1 OLIG1 SEMA3E ANGPT2 PODXL ANXA3 KRT18 EPCAM PITX2 RSPO3 HESX1 KRT8 SMPDL3A S100A11

Column: mmc4.xlsx-CS12_Enriched_Genes-MesCh
Genes (20): PCOLCE TWIST1 SNAI2 ALX3 LUM COL1A1 PEAR1 COL3A1 TFAP2B COL1A2 ALX1 PRRX1 BGN SPP1 HNMT LGALS1 MEF2C ANXA2 CPED1 DCN

Column: mmc4.xlsx-CS12_Enriched_Genes-OcSurEct
Genes (19): CCK DIAPH2 AP1M2 CLDN4 HAPLN1 PDGFC ALDH1A3 ALDH1A1 CLDN6 EPCAM KRT18 CXCL14 DNAJC1 TFAP2A DLX5 ESRP1 CLDN7 TPD52L1 KRT19

Column: mmc4.xlsx-CS12_Enriched_Genes-Other_Neural
Genes (17): EPHA7 DLK1 EMX2 FGFBP3 SLIT2 LHX5 PEG10 SHH NKX2-2 NKX2-1 POU3F4 RGMA FST SPON1 GPC3 CKB CAPN6

Column: mmc4.xlsx-CS12_Enriched_Genes-RPE
Genes (18): MITF TBX2 MAB21L2 DKK1 CCL2 LHX9 TMEFF2 CYP1B1 CCKBR CLDN1 MAB21L1 PMEL DAPL1 DCT TBX3 SNCA SPOCK1 ALDH1A1

Column: mmc4.xlsx-CS12_Enriched_Genes-RetProg
Genes (19): PTPRZ1 CNTNAP2 IGFBP5 LAMP5 KLHDC8A SOX21 ZIC2 CRABP1 HCRT VAX2 MYLK FEZF1 STMN4 VSNL1 PRSS23 PIP5K1B TUBB3 SOX2 PAX2

Column: mmc4.xlsx-CS13_Enriched_Genes-Immune
Genes (20): IFI16 ITGB2 CCL3 ACY3 LY86 AGR2 S100A4 HPGDS TYROBP CD53 AIF1 LST1 CTSS CYBB GPR34 FCER1G CCL4L2 PLD4 HLA-DRA LCP1

Column: mmc4.xlsx-CS13_Enriched_Genes-MesCh
Genes (20): ALX1 LIX1 GATA2 VCAM1 COL3A1 EMX2 TWIST1 PCOLCE LUM SNAI2 CDC42EP5 CLMP CPED1 ALX3 EBF1 COL1A1 RARB FOXC2 COL1A2 PRRX1

Column: mmc4.xlsx-CS13_Enriched_Genes-OcSurEct
Genes (19): SLC7A11 SPINT1 MAL2 DLX6 DMRTA2 ERP27 ESRP1 CLDN6 EPCAM ISL1 CLDN7 DLX5 KRT19 PDGFC CLDN4 PITX1 CDH1 PRSS8 AP1M2

Column: mmc4.xlsx-CS13_Enriched_Genes-RPE
Genes (18): TRPM3 TRPM1 HSD17B2 SNCA MAB21L2 SLC38A8 TYRP1 MOXD1 CCK MITF SLC7A5 NTN1 DCT ALDH1A3 PMEL MMRN1 VAX2 PLAAT3

Column: mmc4.xlsx-CS13_Enriched_Genes-RetProg
Genes (19): VSX2 DKK1 SIX6 DAPL1 STMN4 LAMP5 DIO3 GPM6A TPPP3 CYP1B1 CPAMD8 CLRN1 LHX9 PVALB FAM13C RAX FRRS1L PRELP FIBCD1

Column: mmc4.xlsx-CS13_Enriched_Genes-SmMusc
Genes (19): CDH5 ICAM2 CLDN5 KDR TM4SF18 HPGD APLNR NT5E HHEX CAV1 EMCN SOX18 CD34 GMFG GNG11 GIMAP4 PLVAP ESAM PECAM1

Column: mmc4.xlsx-CS14_Enriched_Genes-MesCh
Genes (20): CPED1 RARB BGN ALX3 COL1A2 COL1A1 SNAI2 PRRX1 PCOLCE RARG NID2 HNMT ALX1 SNAI1 LUM COL3A1 DDR2 TWIST1 GATA2 TGFBI

Column: mmc4.xlsx-CS14_Enriched_Genes-NrlRet
Genes (20): ADCYAP1 ELAVL3 GREM2 NHLH1 KLHL35 OTP SCG3 DCC NRN1 NEFM INA NEUROD1 SNCG STMN2 SIM1 GAP43 NHLH2 SRRM4 ST18 ONECUT2

Column: mmc4.xlsx-CS14_Enriched_Genes-OcSurEct
Genes (19): PRSS8 FOXE3 CXCL14 TPD52L1 CLDN7 EPCAM LYPD6B BHMT LIM2 ERP27 SYNE4 CLDN4 AP1M2 CBLN2 DLX5 ISL1 CLDN6 ALDH1A1 SPINT1

Column: mmc4.xlsx-CS14_Enriched_Genes-Other_Neural
Genes (17): ZNF385D NKX2-8 BARHL2 SHH NTNG1 OLIG2 FOXA2 LHX5 NKX2-2 FOXB1 SYT4 POU3F4 SPON1 MTTP BARHL1 NKX2-1 JAM2

Column: mmc4.xlsx-CS14_Enriched_Genes-RPE
Genes (19): DKK1 MAB21L2 DCT HSD17B2 TYRP1 UNC5B TMEFF2 CCK DAPL1 ATP6V1C2 PMEL CCL2 MITF TRPM3 CLDN1 SPOCK1 ALDH1A1 CCKBR BMP4

Column: mmc4.xlsx-CS14_Enriched_Genes-RetProg
Genes (17): LAMP5 TAFA5 SOX21 SOX1 SYTL2 DIO3 ME3 CNTNAP2 HCRT DMRTA1 NRIP3 VAX2 MT1F CA8 FEZF1 NR2E1 PRSS23

Column: mmc4.xlsx-CS15_Enriched_Genes-CornEp
Genes (20): KRT19 EFNA1 CLDN6 COL5A2 CLDN7 ANXA3 ERP27 TFAP2A SEMA3D PERP LNX1 VIT CLDN4 EPCAM TACSTD2 TNC SOSTDC1 CXCL14 FREM2 HAPLN1

Column: mmc4.xlsx-CS15_Enriched_Genes-Lens
Genes (20): TCIM C1orf105 OLFML3 SPARCL1 SLN PDGFRA HAPLN1 LAMA4 CRYAB CRYBB3 P3H2 LYPD6B CP BHMT TPD52L1 HSPB2 STC2 LIM2 SEMA3E SPAG4

Column: mmc4.xlsx-CS15_Enriched_Genes-MesCh
Genes (20): SNAI2 LUM PCOLCE RARB ALX1 LIX1 PRRX1 ITM2A COL3A1 LAMA4 PITX2 FRZB CNMD CPED1 VCAM1 S100A11 EBF1 COL1A1 ALX3 GATA2

Column: mmc4.xlsx-CS15_Enriched_Genes-OcSurEct
Genes (17): KRT18 PERP PDLIM1 DLX5 KRT19 ISL1 CLDN4 CLDN7 DLX6 AP1M2 PDGFC SLC7A11 ERP27 EPCAM SMAGP FREM2 CLDN6

Column: mmc4.xlsx-CS15_Enriched_Genes-Other_Neural
Genes (19): ENPP2 RFX4 TTYH1 EN1 FABP7 CFAP92 PAX3 CALB1 HES4 RPRM MSX1 PTN DOK5 POU3F3 CNPY1 CXCR4 EN2 PAX8 EDNRB

Column: mmc4.xlsx-CS15_Enriched_Genes-RPE
Genes (20): DCT TMEFF2 PMEL SERPINF1 PLAAT3 SLC7A8 MMRN1 TULP1 HSD17B2 SNCA WNT2B TRPM1 ANXA1 TYRP1 HSD17B14 APOE PLCG2 SLC7A5 ATP6V1C2 MITF

Column: mmc4.xlsx-CS15_Enriched_Genes-RetProg
Genes (19): MAB21L1 CDH11 DLK1 HCRT FAM13C FZD5 SPP1 SIX6 STMN4 CRABP1 CLRN1 LHX2 CYP1B1 LAMP5 RAX NR2E1 DKK1 MT1E DAPL1

Column: mmc4.xlsx-CS12-15_Enriched_Genes-ANR
Genes (16): SEMA3E RSPO3 PITX2 ALDH1A2 PODXL HESX1 RHOH ANXA3 ESRP1 LHX4 VAMP8 EPCAM CLDN10 IGSF1 OLIG1 ANGPT2

Column: mmc4.xlsx-CS12-15_Enriched_Genes-CornEp
Genes (20): ERP27 EPCAM CLDN4 ANXA3 CLDN6 KRT19 SEMA3D TFAP2C VIT CXCL14 ERICH5 TACSTD2 TNC SOSTDC1 TPD52L1 PERP LNX1 COL5A2 LYPD6B TFAP2A

Column: mmc4.xlsx-CS12-15_Enriched_Genes-Immune
Genes (20): ITGB2 CYBB HPGDS AGR2 ARHGDIB TYROBP CCL3 HLA-DRA IFI16 LY86 CTSS AIF1 PLD4 S100A4 ACY3 FCER1G LST1 LCP1 GPR34 PLEK

Column: mmc4.xlsx-CS12-15_Enriched_Genes-Lens
Genes (20): PPFIBP1 BHMT SLN SEMA3E LAMA4 CP CRYBB3 SPAG4 TPD52L1 STC2 ANXA1 TCIM PLPPR1 HSPB2 SPARCL1 MGARP CRYAB LIM2 LYPD6B P3H2

Column: mmc4.xlsx-CS12-15_Enriched_Genes-MesCh
Genes (20): TWIST1 DDR2 PRRX1 EBF1 ALX1 LUM COL3A1 GATA2 SNAI2 SNAI1 COL1A2 CPED1 RARB FOXC2 PCOLCE VCAM1 TGFBI COL1A1 CLMP ALX3

Column: mmc4.xlsx-CS12-15_Enriched_Genes-NrlRet
Genes (20): SCG3 SNCG STMN2 GAP43 ELAVL3 ADCYAP1 NRN1 NHLH2 ONECUT2 ELAVL4 KLHL35 NEFM INA SIM1 SRRM4 ST18 OTP TAGLN3 DCX NHLH1

Column: mmc4.xlsx-CS12-15_Enriched_Genes-OcSurEct
Genes (19): DLX6 EPCAM CLDN7 KRT19 PITX1 SLC7A11 ESRP1 DLX5 CLDN6 CLDN4 SPINT1 AP1M2 ISL1 CDH1 ERP27 PRSS8 MAL2 DMRT3 PDGFC

Column: mmc4.xlsx-CS12-15_Enriched_Genes-Other_Neural
Genes (17): CAPN6 RFX4 NKX2-8 TTYH1 BARHL1 NKX2-1 CNPY1 SHH POU3F4 NKX2-2 SPON1 FOXB1 LHX5 FABP7 EMX2 RGMA OLIG2

Column: mmc4.xlsx-CS12-15_Enriched_Genes-RPE
Genes (19): SLC38A8 PLAAT3 DCT MITF SPOCK1 TYRP1 TRPM1 TRPM3 PMEL MMRN1 MAB21L2 ATP6V1C2 HSD17B14 CCK SLC7A5 TMEFF2 HSD17B2 SNCA ALDH1A3

Column: mmc4.xlsx-CS12-15_Enriched_Genes-RetProg
Genes (19): STMN4 SIX6 MAB21L1 CLRN1 CYP1B1 VSX2 LHX2 SYTL2 RAX LHX9 MT1E DAPL1 FAM13C DIO3 LAMP5 PAX2 ZIC2 PRSS23 CRABP1

Column: mmc4.xlsx-CS12-15_Enriched_Genes-SmMusc
Genes (19): CDH5 PLVAP A2M CLDN5 HPGD KDR PECAM1 TM4SF18 ESAM EMCN CAV1 APLNR GIMAP4 GMFG NT5E VAMP5 PLXND1 CD34 SOX18

Column: mmc4.xlsx-CS20_Enriched_Genes-Neural_Progenitors
Genes (26): ELL2 NR2E1 FAM13C SIX6 DTX4 ASCL1 FGF9 SOX2 VSX2 SPP1 ZHX2 DIPK1C DIO3 TTYH1 FGF8 MYB LRP2 PTH2 CRYGD SCGB3A1 FGF19 SPHK1 CLRN1 TOX CRB1 FZD5

Column: mmc4.xlsx-CS20_Enriched_Genes-Mesenchymal
Genes (30): COL3A1 OGN TWIST2 CDC42EP5 SULT1E1 PRRX2 BGN MXRA5 LUM PITX2 ANGPT1 PITX1 LGALS1 CLMP MGP ALX1 TM4SF1 EMILIN1 POSTN EGFL6 DKK2 CPED1 COL12A1 FBLN5 COL6A3 FIBIN EMX2 FOXC2 COL1A1 PMP22

Column: mmc4.xlsx-CS20_Enriched_Genes-Horizontal_Cell
Genes (29): LHX1 DUSP26 ONECUT1 FSTL5 MGLL TFAP2C SPON2 KCNE5 ST18 KIRREL2 PPP1R17 GATM PLXNA2 ONECUT2 THBS3 PTF1A SLN NTRK1 NEUROD4 BARHL2 NPPC GADD45G PRDM13 CNTNAP2 CELF4 COX4I2 LRRN3 PPP1R14C PLPPR1

Column: mmc4.xlsx-CS20_Enriched_Genes-Blood
Genes (28): SLC4A1 HBG1 GYPA HBA1 RHAG MT1G SLC25A37 HBQ1 HEMGN KLF1 HBA2 HBG2 HBZ TAL1 RHD MT1H AHSP LYL1 KRT1 TENT5C PHOSPHO1 HBM HBB EPB42 TMOD1 GYPB TRIM58 ALAS2

Column: mmc4.xlsx-CS20_Enriched_Genes-Retinal_Pigment_Epithelium
Genes (27): TYR MITF TFPI2 RBP7 LYPD1 SLC45A2 DCT NMRK2 CNDP1 SLC35D3 ACP5 SLC7A5 MLANA HSD17B2 SLC38A11 LAIR2 TYRP1 PMEL SLC38A8 TSPAN10 ATP6V1C2 TRPM1 DRD4 NCCRP1 PLAAT3 SLC24A5 PTGDS

Column: mmc4.xlsx-CS20_Enriched_Genes-Lens_Progenitors
Genes (29): CALB1 OPTC CLDN1 DLL1 LHX9 LYPD6B MECOM CHSY3 ASS1 ZIC1 VWC2 OTX1 FGF19 LRRC3B WFDC1 RELN ALDH1A3 ERICH5 COL9A2 OLFM3 CDON OPRK1 APCDD1 LRRN1 PCDH9 NTNG2 LRP2 CCK CFAP95

Column: mmc4.xlsx-CS20_Enriched_Genes-Early_Ganglion
Genes (28): GADD45A SLC18A2 E2F1 DLX2 TRH SLN BHLHE22 DLX1 VSTM2B SHD HES5 ATOH7 INSM2 CPLX2 GAL VXN RGS16 TRIM9 MYBL1 SSTR2 DLL3 ONECUT2 RHBDL3 SRRM4 HES6 NEUROD1 NPTX2 C1QL1

Column: mmc4.xlsx-CS20_Enriched_Genes-Lens
Genes (29): FOXE3 CRYBA1 LOC102724652 GPD1 S100B SOX1 ANXA1 CRYBA4 CRYBB1 GJA3 S100A4 STC2 SPARCL1 GJA8 CRYBB3 PITX3 TINAGL1 LIM2 CRYGC CRYGS PROX1 SRD5A2 AQP5 BHMT CRYBA2 C1orf105 CP CRYAB CRYBB2

Column: mmc4.xlsx-CS20_Enriched_Genes-Mid-Ganglion
Genes (29): SNCG NHLH1 POU4F2 RTN4RL2 KLHL35 MYT1 TAGLN3 CCER2 POU6F2 NTRK1 CNTN6 NEFL TMEM176B TMEM176A ADAM11 GABBR2 PRDM8 SLIT1 ELAVL3 ISL1 NEFM STMN2 SLC18A2 CNTN2 CLDN5 ELAVL4 DCC ADCYAP1 PPP1R1A

Column: mmc4.xlsx-CS20_Enriched_Genes-Choroid
Genes (30): MUC15 RAB25 CLDN6 WNT6 WNT4 TACSTD2 XAGE2 VAMP8 GRHL2 GJB6 AGR2 VIT KREMEN2 TFAP2C JAG2 KRT15 GJB2 CDH1 CLDN4 BARX2 TP63 KRT5 EDN1 PRSS22 PERP DSC3 KRT17 FERMT1 CXCL14 SPINT1

Column: mmc4.xlsx-CS20_Enriched_Genes-Early_Photoreceptors
Genes (26): ONECUT3 TLCD3B PRCD FSTL5 CHST8 ONECUT1 NXPH4 RAB26 CHGB CHRNA1 SHOX2 NTS GALNT14 SERPINI2 PPP1R17 PRDM1 MAOA NEUROD4 RD3 HLA-DQB1 MRLN BTBD8 SYP CRX THRB C11orf96

Column: mmc4.xlsx-CS20_Enriched_Genes-Late-Ganglion
Genes (30): RXRG NHLH2 NRN1 PRPH GNAO1 SCN9A CCDC184 JPH4 FXYD7 NEFL L1CAM RGS10 NKAIN3 RIT2 SST MAPT OLFM1 INA CHRNB3 IRX6 SLC17A6 POU4F1 SEZ6L POU6F2 RTN1 NEFM ISL1 MYT1L SYT4 TTC9B

Column: mmc3.xlsx-Enr_Genes_by_Class_D7_and_D14-CrNeCr
Caption: and confirmed these annotations using several literature-supported marker genes (Figures 2A, 2B, and S2A; **Table S2**)  Table S2. Gene enrichment during hESC-RPE pigmentation induction (D7, D14, and D30) by cell type and time point, related to Figure 2
Genes (27): FAM241A LYPD2 CYP26C1 EDN3 CYP26A1 F5 ZNF385D OTOGL DDIT4L GALNT14 SLC4A10 THRB NOS2 VGLL2 LMX1A FOXC2 CD44 COL19A1 LRRTM1 ERMN HS3ST3B1 SLC10A4 SLITRK3 SIX1 PITX1 TMEM229A ISL1

Column: mmc3.xlsx-Enr_Genes_by_Class_D7_and_D14-Endoderm
Genes (21): ACSM4 DSCAM SOX17 MNX1 NCR1 GATA6 EOMES CLDN18 PRSS1 PRSS2 FOXA2 GATA4 CCDC141 APOA2 PLSCR2 PDZK1 GSC FOXQ1 CCDC81 TRDN TFF1

Column: mmc3.xlsx-Enr_Genes_by_Class_D7_and_D14-LatNeEp
Genes (27): ST8SIA6 HS6ST3 IGSF1 EMP1 PAX7 SP9 BNIPL DLX6 POSTN BMP3 KLK12 RASSF9 NPAS1 NRCAM SGK1 HPSE2 BMPER SP8 ELF5 SGPP2 DLX5 SEMA3E GRHL3 GABRA2 KCNAB1 NGFR FOXG1

Column: mmc3.xlsx-Enr_Genes_by_Class_D7_and_D14-MesCh
Genes (30): VTCN1 XKR4 EPAS1 TM4SF1 KRT17 TGM1 C5orf46 GABRP DMRT1 CDKN2B PLAC8 LY6K AQP1 PHOX2A BNC1 ODAPH TRIM55 KCNMA1 SYNPO2 KCNJ2 RUNX1 TGM2 HAND1 KLK6 COL6A3 COL3A1 IGFBP7 LUM MTUS2 TCIM

Column: mmc3.xlsx-Enr_Genes_by_Class_D7_and_D14-PrePlac
Genes (28): CNR1 MAMDC2 RELN DMRTA2 DACH2 RAI2 WNT2 LAMB4 C1orf105 GAS7 CACNA1D SOWAHA SOX14 CRYAB CCK CCDC3 ERICH5 VIT COL8A1 FOXE3 AQP3 DLX2 FILIP1L ALDH1A3 MGARP GSG1L ARHGDIB HMX1

Column: mmc3.xlsx-Enr_Genes_by_Class_D7_and_D14-RetProg
Genes (28): CRYBA4 TYRP1 OPTC CDH20 LMO2 DCT HES5 ZEB2 DACH1 HCRT SIX6 SLITRK1 FGF3 RAX PRELP MMRN1 DAPL1 LHX2 ZBTB16 ZEB1 TMEM132C BTBD17 CDH11 CNTFR ZIC1 PAX2 DBX2 PTH2

Column: mmc3.xlsx-Enr_Genes_by_Class_D7_and_D14-StemCell
Genes (17): KHDC3L UTF1 CRIPTO MAGEA4 VASH2 PDZD4 TRIML2 GRID2 SPIB DPPA5 NANOG GDF3 PRDM14 ERVH48-1 SCGB3A2 FLT1 RASGRP2

Column: mmc3.xlsx-Enr_Genes_by_Class_D30-EMT-RPE
Genes (20): IL17B PTGES NTRK2 SNCG ASB2 A4GALT SLITRK6 SLC38A4 TP73 NPFFR2 DLX3 NRP2 CDH1 DUSP2 IRF6 MYOCD KIAA0040 TP63 ADRB2 DLX4

Column: mmc3.xlsx-Enr_Genes_by_Class_D30-EarlyRPE
Genes (18): DCC PTCHD4 PCDH17 CYTIP OLFM3 LYPD1 PLPPR5 B3GALT2 MAL DRD1 ZNF385D DCDC1 PEX5L MMRN1 DACH2 CLMP CDH7 NPY

Column: mmc3.xlsx-Enr_Genes_by_Class_D30-FloorPlate
Genes (17): CCDC81 SPRR3 EOMES CRIPTO GATA6 S100A14 GAL APOA2 CLDN7 NODAL FOXH1 FOXA2 LIN28A SOX17 CER1 TRDN KCNK12

Column: mmc3.xlsx-Enr_Genes_by_Class_D30-LatNeEp
Genes (20): TACSTD2 TFAP2C RAB25 SFN GALNT3 MGAT4C CCDC3 KRT5 WNT6 CDH1 VIT LAMB3 PKP3 COL17A1 S100A14 WNT4 TFAP2A FXYD3 FOXC1 GJB6

Column: mmc3.xlsx-Enr_Genes_by_Class_D30-LateRPE
Genes (20): OC90 CSF1R UBAP1L RDH5 ERMN BEST1 SMOC2 SLC6A20 RPE65 SLC6A13 TTLL4 COL8A1 SERPINA1 RGR TTR ADTRP PRSS33 BCO1 PTK2B DUSP4

Column: mmc3.xlsx-Enr_Genes_by_Class_D30-MesCh
Genes (19): ITGA11 DCN KCNE4 HAND2 FLT1 IGFBP3 COL6A3 LUM SRPX2 COL3A1 ACTG2 PITX2 PITX1 TNC HGF MME MMP23B INHBA MGP

Column: mmc3.xlsx-Enr_Genes_by_Class_D30-MidRPE
Genes (19): TMEM151A TYR INSM1 CUBN UPK3B WNT2B FGF14 DIO3 GRIK1 ATP6V1C2 SFRP5 SLC38A11 CCBE1 PNOC BNC1 SLC35D3 PEX7 GJA3 ADAM28

Column: mmc3.xlsx-Enr_Genes_by_Class_D30-NrlRet
Genes (19): ATOH7 GNG8 SHD IGFBPL1 SCG3 ST18 SYT4 NHLH1 NEUROD1 ONECUT1 ELAVL4 STMN4 SSTR2 POU4F2 CNTN2 NSG2 STMN2 DCX ONECUT2

Column: mmc3.xlsx-Enr_Genes_by_Class_D30-Neuronal
Genes (16): POU3F2 ATP1A2 FAM181B RFX4 RIPPLY3 EMX2 ZIC4 POU3F3 RSPO3 SPARCL1 CNTNAP2 ZIC1 GNG2 SOX2 ARX SOST

Column: mmc3.xlsx-Enr_Genes_by_Class_D30-PrePlac
Genes (19): PRRX2 LAMA4 NPR3 RGCC HOXA13 RERG NEFM GAS2 OGN TWIST1 ASPN MEOX2 COL12A1 POSTN PRRX1 SIX1 COL6A3 TNMD HAND2

Column: mmc3.xlsx-Enr_Genes_by_Class_D30-RetProg
Genes (20): SOX2 COL9A1 CFAP95 VSX2 CLRN1 APCDD1 BHLHE22 HAS2 CHSY3 SPP1 PTPRO HMX1 CP FEZF2 NRCAM FGF19 PTH2 CRB1 RORB FGF9

Column: mmc3.xlsx-Enr_Genes_by_Clus_D7_14_30-D30_CrNeCr
Genes (18): KRT5 LAMB3 WNT2 GCG GATA6 CYP1A2 DNAH5 GJB2 KRT15 ACTG2 MGAT4C LGALS7B WFDC5 TMPRSS15 MMP10 EOMES GJB6 KCNMB2

Column: mmc3.xlsx-Enr_Genes_by_Clus_D7_14_30-D30_EarlyRPE1
Genes (17): PLPPR5 LGR6 ZIC1 DES BARHL2 CYTIP MMRN1 LRRC17 PTCHD4 MAL PCDH9 DRD1 B3GALT2 DCC OLFM3 NPY LYPD1

Column: mmc3.xlsx-Enr_Genes_by_Clus_D7_14_30-D30_EarlyRPE2
Genes (19): RGS7 TMEM45B WFDC5 EML6 ANKK1 IL17B DHRS3 ASB2 PTGES BRINP2 CPA6 COXFA4L2 EPHA3 NTRK2 MYOCD ADRB2 ANGPTL7 NPFFR2 PLAT

Column: mmc3.xlsx-Enr_Genes_by_Clus_D7_14_30-D30_LateRPE
Genes (19): SFRP5 NRL GNGT1 TTR TMEM151A WFIKKN2 INSM1 RGR MLANA TF COL8A2 TYR RNF128 CHRNA3 CSF1R UBAP1L SERPINA1 SPON2 RLBP1

Column: mmc3.xlsx-Enr_Genes_by_Clus_D7_14_30-D30_MidRPE1
Genes (19): BNC1 NPY CUBN COL8A2 FGF14 SLC45A2 RFTN1 SLC35D3 TFEC LOX GRIK1 GJA3 MAP3K5 CA10 TYR WNT2B CCBE1 GRID2 FMO1

Column: mmc3.xlsx-Enr_Genes_by_Clus_D7_14_30-D30_MidRPE2
Genes (18): MLANA NEUROG1 SLC45A2 CD53 LRRC39 KCNJ3 CNTN3 TFPI2 DRD1 PTGDS CYTIP SGCD CPLX3 GNGT1 TRPM1 MGLL SLC30A8 PRPH

Column: mmc3.xlsx-Enr_Genes_by_Clus_D7_14_30-D30_RetProg3
Genes (20): FGF19 SPP1 CP CFAP95 HMX1 PTH2 PALMD VSTM2B NRAP RORB CHSY3 APCDD1 CLRN1 BHLHE22 CRB1 FOXN4 COL23A1 PTPRO ASCL1 VSX2

Column: mmc3.xlsx-Enr_Genes_by_Clus_D7_14_30-HS980_D14_CrNeCr1
Genes (19): PLEKHN1 SST DOCK8 IGFN1 COL17A1 KCNJ2 F5 IRX5 RCSD1 WNT6 VGLL1 COL6A6 RUNX1 SPARCL1 ASCL4 NTRK2 UGT2A1 SYNPO2 IRX3

Column: mmc3.xlsx-Enr_Genes_by_Clus_D7_14_30-HS980_D14_CrNeCr2
Genes (18): TINCR RHOV ZNF750 BARX2 TMPRSS3 VTCN1 UPK2 MUC16 NECTIN4 S100A9 SPRR3 IRF8 VGLL1 PLAU TMEM40 CLIC3 P2RY6 CLDN9

Column: mmc3.xlsx-Enr_Genes_by_Clus_D7_14_30-HS980_D14_LatNeEp3
Genes (17): DMRT3 DNAH11 SLN ACP3 ELF5 SPINK5 TDO2 EMP1 KCNQ5 GNG4 RASSF9 SP8 TGFB3 PCDH8 ACSM3 FOXG1 SPARCL1

Column: mmc3.xlsx-Enr_Genes_by_Clus_D7_14_30-HS980_D14_MesCh1
Genes (20): KCNMA1 P2RY6 PTH1R VTCN1 IGFBP3 EPAS1 KCNJ2 LUM C5orf46 HAND1 PHOX2A GABRP MYL7 SYNPO2 RUNX1T1 RUNX1 RNF223 TGM1 COL3A1 MTUS2

Column: mmc3.xlsx-Enr_Genes_by_Clus_D7_14_30-HS980_D14_MesCh2
Genes (20): TM4SF1 LY6K CST6 COL3A1 GNA14 TCIM KCNMA1 HAND1 XKR4 TGM2 C5orf46 RYR3 LUM ODAPH COL6A3 ITGA11 GLIPR1 PLAC8 CDKN2B IGFBP3

Column: mmc3.xlsx-Enr_Genes_by_Clus_D7_14_30-HS980_D14_PrePlac1
Genes (18): COL17A1 COL6A6 FXYD3 ARHGDIB FILIP1L LRRC4C WNT6 IRX3 KCNN4 WNT2 VIT DLX2 CACNA1D IMPG2 DMRTA2 CRYBG1 CNR1 ZPLD1

Column: mmc3.xlsx-Enr_Genes_by_Clus_D7_14_30-HS980_D14_PrePlac2
Genes (19): TMT1A TMPRSS4 VIT ACTG2 C1orf105 ARHGDIB SOX14 MUC15 MLIP KIAA0040 ITGB6 GSG1L CNR1 LAMB4 FOXE3 WNT2 HCAR2 FILIP1L AQP3

Column: mmc3.xlsx-Enr_Genes_by_Clus_D7_14_30-HS980_D14_PrePlac3
Genes (19): F2RL2 NELL1 CBLN1 DMRTA2 SYK TMT1A TCF15 C1orf105 TMEM100 AQP3 PITX3 C11orf96 LAMA4 PDGFRA DLX2 VCAM1 FOXE3 PRRT4 BHMT

Column: mmc3.xlsx-Enr_Genes_by_Clus_D7_14_30-HS980_D14_RetProg4
Genes (18): MYH15 FGF3 NOTUM OPTC TBX5 HCRT PRELP AMIGO2 BHLHE22 DKK1 CLEC19A MYO3B GRP MSX1 LAMP5 FEZF2 HES5 ZBTB16

Column: mmc3.xlsx-Enr_Genes_by_Clus_D7_14_30-HS980_D7_CrNeCr1_2
Genes (18): FOXC2 SLITRK3 EDN3 COL19A1 CYP26A1 CYP26C1 DDIT4L HHEX SLC4A10 ISL1 CST1 FAM241A ERMN OTOGL VGLL2 TMEM229A LMX1A PITX1

Column: mmc3.xlsx-Enr_Genes_by_Clus_D7_14_30-HS980_D7_CrNeCr3
Genes (18): RERG SYT6 PPM1N FOXG1 KCNK12 FAM181B TAC4 NOS2 HPGD CBLN2 EBF1 CST1 LRRTM1 PTGS2 POU4F1 CALB2 PLCXD3 EDN3

Column: mmc3.xlsx-Enr_Genes_by_Clus_D7_14_30-HS980_D7_LatNeEp1
Genes (18): POSTN EPHA7 IGSF1 BNIPL ST8SIA6 SGPP2 FGF17 SLC14A2 SP8 ECEL1 CRYBB1 PAX7 FGF8 PAX3 AMBN GRIK2 SOX21 HESX1

Column: mmc3.xlsx-Enr_Genes_by_Clus_D7_14_30-HS980_D7_LatNeEp2
Genes (19): FOXG1 HPSE2 NGFR ETV4 DLX6 ERG POSTN GABRA2 ST8SIA6 FEZF1 SGPP2 VMO1 SP8 SEMA3E KCNK12 IGSF1 ESRRG SP9 CALB2

Column: mmc3.xlsx-Enr_Genes_by_Clus_D7_14_30-HS980_D7_MesCh1_2
Genes (17): HAND1 COL6A3 CRH LUM DMRT1 CSGALNACT1 TRIM55 ACTA1 SCGB3A2 LRRN4 LY6K ANKRD1 SLA CCBE1 CDH13 GABRP ETS1

Column: mmc3.xlsx-Enr_Genes_by_Clus_D7_14_30-HS980_D7_PrePlac0
Genes (20): DMRT3 FAM181B PTGDR ABCG2 DMRTA1 LRRTM1 HHEX CBLN2 EDN3 NELL1 PCDH10 CDA GATA2 POU4F1 PLA2G4A DRD5 BHMT TTC29 PTGS2 DLG2

Column: mmc3.xlsx-Enr_Genes_by_Clus_D7_14_30-HS980_D7_RetProg1
Genes (17): LCK PIPOX SOX21 NPR1 SLITRK1 AIF1 RHOH HESX1 RIPPLY3 NPTX2 ARHGAP36 VRTN TIMP4 SP5 LEFTY1 CRYBA4 POU3F1

Column: mmc3.xlsx-Enr_Genes_by_Clus_D7_14_30-HS980_D7_RetProg2
Genes (17): HESX1 GNG8 KLHDC8A GPR176 RHOH PAX2 SLITRK1 NEFM RSPO3 LHX5 FGF8 CRYBA4 VRTN POU3F1 VSNL1 NAV3 GAD2
